Paper: PMC7228358
Source: Rummagene, which extracts columns of genes from supplementary tables. Genes are given as human symbols even where the study used another organism, and not in the table's order.

Column: JMV-92-660-s001.docx-0-2
Genes (17): GAA, CGA, AGA, UGT8, GUCY2C, QPCT, TSHZ1, TGM2, GGCT, GCG, CAT, MPG, GLS, SERPINA1, TAT, GCA, GLYAT
